Gene lists read by software from the paper's tables and supplementary files (Rummagene). Names were converted to human gene symbols, whatever the organism studied; row order is not kept.

Genes (16): KRT37, KRT31, KRT38, KRT24, KRT20, KRT32, KRT17, KRT27, KRT18, KRT10, KRT34, KRT15, KRT16, KRT36, KRT23, KRT14
Column: Table_1.XLSX-Sheet1-strain

Paper: PMC11753213
